Paper: PMC9550240
Gene lists read by software from the paper's tables and supplementary files (Rummagene). Names were converted to human gene symbols, whatever the organism studied; row order is not kept.

Column: aging-14-204307-s003.xlsx-Table_S3-Supplementary_Table_3_Correlation_of_CTRP_IC50_and_necroptosis_regulators_in_pan-cancers
Caption: enhance the sensitivity of these drugs in cancers. More details can be found in **Supplementary Tables 3**
Genes (67): BACH2, SIRT1, TNF, CD40, PANX1, SIRT2, ITPK1, IPMK, RNF31, FLT3, IDH1, FADD, MLKL, ZBP1, HSP90AA1, FASLG, RIGI, TRAF2, ID1, KLF9, PLK1, GATA3, TNFRSF1A, EGFR, USP22, TNFRSF21, OTULIN, MYC, BRAF, MPG, CYLD, TERT, ALK, TNFRSF1B, SQSTM1, LEF1, MAP3K7, IDH2, SLC39A7, BCL2, BNIP3, TRIM11, ATRX, CFLAR, HAT1, SIRT3, SPATA2, DIABLO, CDKN2A, TLR3, STUB1, TNFSF10, DNMT1, MAPK8, HDAC9, FAS, RIPK1, STAT3, RIPK3, APP, TSC1, HSPA4, TARDBP, MYCN, BCL2L11, CASP8, AXL

Column: aging-14-204307-s004.xlsx-Table_S4-Supplementary_Table_4_Correlation_of_GDSC_IC50_and_necroptosis_regulators_in_pan-cancers
Caption: of these drugs in cancers. More details can be found in Supplementary Tables 3, **4**
Genes (64): FADD, BACH2, TERT, TLR3, MAPK8, HSP90AA1, CFLAR, STAT3, ALK, FASLG, KLF9, MPG, BRAF, RIGI, FLT3, TNFSF10, MLKL, MYCN, IDH2, ZBP1, GATA3, IPMK, SIRT3, HAT1, SPATA2, ID1, TRAF2, SQSTM1, TARDBP, DNMT1, RIPK3, BCL2, RIPK1, BCL2L11, IDH1, TSC1, HDAC9, SIRT1, EGFR, SIRT2, TNF, CDKN2A, AXL, CD40, PLK1, USP22, SLC39A7, TNFRSF1A, BNIP3, ATRX, OTULIN, ITPK1, HSPA4, LEF1, PANX1, APP, MAP3K7, FAS, TRIM11, TNFRSF1B, TNFRSF21, MYC, CYLD, CASP8
